Gene lists read by software from the paper's tables and supplementary files (Rummagene). Names were converted to human gene symbols, whatever the organism studied; row order is not kept.

Genes (35): COL1A1 IGFBP6 NPPC CST3 MEPE CA14 CALCA VCAM1 TNFRSF1B CD93 HSPG2 PLTP SPP1 CD274 CD5 IL10RB LHB PGF IL10 CD6 CCL23 KITLG IL18BP TNFRSF9 ICAM1 LTBR EPHB4 CCL14 CA12 GDNF TNFRSF1A CSF1 VASN PAPPA DLK1
Column: sfae224_supplemental_file.pdf-1-Protein_at_V1

Genes (39): PCOLCE MMP3 CDH5 ENG FABP9 CR2 COL18A1 NCF2 MB BID TGFBR3 MAX ITGB1BP1 MMP10 FCGR2A PDCD1LG2 LILRB5 MMP2 MPO PGLYRP1 TIMP1 BOC TNFSF10 IL18R1 PRSS27 IL16 ALCAM CLEC1A IL4R AXL TREML2 TNFRSF13B MFAP5 IL12B WAS DCN SPARCL1 NOTCH1 THBS4
Column: sfae224_supplemental_file.pdf-2-TNFB

Genes (42): CD8A EFEMP1 LILRB1 BAMBI TNFRSF10C NRP1 CSTB THBS2 TNFRSF11A IL20 CPA1 ICAM2 QPCT GDF15 IL17D ERBIN IL2RA MAEA TNFSF12 CTSD NCAM1 ICAM3 SELL TIE1 TNFSF11 MET CASP3 CA1 CA4 AOC3 LIF PDCD1 PLAUR KLK6 SIRPA PRTN3 MBL2 CRH CD59 RETN IGFBP2 PON3
Column: sfae224_supplemental_file.pdf-3-RAGE

Genes (37): ANGPTL3 IL36R EDIL3 PLXDC1 LTA4H SMAD1 OSMR CAPG OSM CD244 LIFR STX8 DSG4 AIFM1 IL17RA CLSPN CX3CL1 ADGRG1 CXCL10 IL13 CRTAC1 DPP6 DNER CD46 LRP1 FGF21 TGFBI CHL1 DEFA1 TNF TNC OLR1 CCL19 IGFBP3 TSLP PTX3 IL24
Column: sfae224_supplemental_file.pdf-4-TNFRSF14

Genes (44): CALR CSNK1D CXCL9 REG1A ITGB1BP2 CCL25 PXN NPPB LPL GALNT10 TEK CEACAM8 SAA4 LILRB2 LAT2 VASH1 F11R PRELP IL10RA IL27 PTK7 ENTPD6 COMP GP1BA SELP TNFSF13B PTPRS AGRP FCGR3B NID1 MMP7 PRKAB1 CTRC IL7R ADM SERPINA9 CXCL5 ACE2 TFPI AGR2 STXBP3 CXCL8 TNXB IL20RA
Column: sfae224_supplemental_file.pdf-5-CTSZ

Genes (40): NBN VSIG2 GP6 PON2 IL6 CES2 FKBP1B FOSB MAP4K5 PTPRJ SERPINA12 CNDP1 HBEGF IL18 TNFSF14 ATP6AP2 ST3GAL1 CES1 PRKRA PCSK9 MAGED1 FAP BMP6 IL7 ITGB2 LYVE1 SLAMF1 FAS IKBKG FGF5 CXCL1 TNNI3 RASA1 PTN IGFBP1 TIMD4 KIT RARRES1 TGM2 TF
Column: sfae224_supplemental_file.pdf-6-PECAM1

Genes (41): SELPLG MMP9 SERPINA7 CTSL DPP4 GDF2 CCL28 NOS3 ANG CNTN1 PRCP ARTN SPON1 IL22RA1 GAS6 NUB1 CHI3L1 AZU1 FABP2 TFF3 IL18 ENTPD2 SIRT5 CCL5 PDGFC TNFRSF11B IL17A INPPL1 PARP1 NUCB2 VEGFC CCL15 SRC REG3A ADAMTS13 IGFBP7 FGR ADA AMBP PPM1B ENAH
Column: sfae224_supplemental_file.pdf-7-EpCAM

Genes (38): RRM2B DECR1 RCOR1 TNFRSF10B SORT1 VEGFA PRSS2 SPON2 PROC THPO TOP2B PSMD1 NRTN SCGB3A2 HAVCR1 CD84 CXCL11 MVK FCN2 CCL20 F7 SIRT2 CCL11 HAO1 CFHR5 C1QTNF1 CD40LG YES1 SULT1A1 EPO PSMA1 CST5 VEGFD MERTK CDH1 IDUA ALDH3A1 S100A12
Column: sfae224_supplemental_file.pdf-8-S2

Genes (39): IL4 ITGAM CD40 REN CNTN2 HGF CDCP1 CXCL16 CXCL6 APOM BTC CD4 CD163 AMN AXIN1 MMP1 CPB1 STK4 FABP4 CCL24 CA5A PLXNB2 RARRES2 PRSS8 MEGF9 XCL1 TMPRSS15 LCN2 MMP12 RASSF2 IL5 FOXO1 CA3 BANK1 CCL2 PDP1 FGF19 GRN SELE
Column: sfae224_supplemental_file.pdf-9-IL17C

Genes (37): HPGDS PLA2G7 ST6GAL1 STAMBP CASP8 IL2RB METAP1 CCL16 TCN2 PLIN1 LEP CCL18 MARCO FGF23 TNFRSF10A PI3 F11 TIGAR FETUB PVALB PAM IL6R EGFR EGFL7 CCL7 GNLY CCL4 IL15RA GLO1 C2 CCL17 TIMP4 IL33 SLAMF7 SERPINA5 FES ANPEP
Column: sfae224_supplemental_file.pdf-10-CHIT1

Genes (34): BAMBI NPPC CCL15 KLK6 COL18A1 CST3 HSPG2 EPHB4 FABP9 CLEC1A PGF MB TNFRSF9 PRSS2 TNFRSF14 FABP4 TNFRSF1A MEPE CD93 CA14 LTBR TNFRSF1B PI3 ADM CSTB TFF3 SPP1 FGF23 DLK1 MMP3 TNFRSF11A CCL14 IGFBP6 CCL23
Column: sfae224_supplemental_file.pdf-11-Protein_at_V4

Genes (40): PRSS27 AGR2 MFAP5 CD5 VSIG2 REG1A GDF15 IL12B ANG TGFBR3 TNFRSF10B ALCAM PCOLCE IL17C CD59 CALCA CX3CL1 KITLG PLIN1 AXL REG3A DSG4 RETN CAPG TNFRSF13B IL10RB CST5 PTK7 IL18BP CSF1 VASN AGRP MERTK TREML2 MMP10 RARRES2 CD274 TF TIMP1 GDNF
Column: sfae224_supplemental_file.pdf-12-PGLYRP1

Genes (38): CCL18 IL4R TNNI3 SIRPA LHB AMBP LTBP2 CD40 IL16 IL15RA TNFRSF10C EFEMP1 NUCB2 CDH5 CCL16 IDUA ARTN IL2RA CA3 DNER FAS FABP2 VEGFA CD46 MMP7 CA4 CD4 CD8A PLAUR TNFRSF10A DCN CPB1 IGFBP7 ICAM2 SPON2 IGFBP2 FCGR2A SPARCL1
Column: sfae224_supplemental_file.pdf-13-CA12

Genes (39): TMPRSS15 IGFBP1 CTSD CCL25 PDCD1LG2 PDCD1 COL1A1 CXCL9 VCAM1 C2 CCL2 TFPI NOTCH1 NRP1 NCAM1 TGM2 SELP LRP1 MARCO PRELP REN CTSL SPON1 FES PON3 CES1 IL18 TIMP4 ACE2 FGF19 FCN2 CDH1 CTRC GNLY CTSZ PARP1 IL17RA LILRB5 CNDP1
Column: sfae224_supplemental_file.pdf-14-GDF2

Genes (37): CHIT1 SERPINA7 TCN2 TSLP PAM GP1BA LTA NPPB IL17D TNFRSF11B IL2RB PECAM1 TNF EGFL7 TNFSF11 CA5A RARRES1 RRM2B ADAMTS13 MET ANGPTL3 CEACAM8 PTX3 APOM CCL7 AMN PXN LEP CR2 MAEA LILRB1 ERBIN PRCP LPL LYVE1 PTN PON2
Column: sfae224_supplemental_file.pdf-15-CPA1

Genes (41): CXCL8 ENTPD6 TGFBI CD244 CD6 MMP12 CNTN1 CXCL10 CA1 SORT1 GALNT10 OSMR SIRT5 DPP6 IL6R CASP3 SERPINA9 S100A12 IL33 CNTN2 PTPRS NRTN CDCP1 FGF21 GLO1 SERPINA12 MMP2 HGF SRC IL17A CD163 PCSK9 FOXO1 HPGDS PRTN3 PRSS8 MPO TNC ADA SELPLG CASP8
Column: sfae224_supplemental_file.pdf-16-LTA4H

Genes (41): IL24 SCGB3A2 ANPEP IL5 EGFR PLXNB2 ICAM3 LILRB2 LAT2 CXCL1 CCL5 TEK KIT CLSPN ENTPD2 CCL4 IL7 OLR1 SAA4 RASSF2 MVK SULT1A1 BMP6 IL10RA F7 NID1 NOS3 AZU1 IL27 CXCL16 METAP1 LCN2 CXCL5 CD40LG TNFSF14 HAO1 DECR1 SELE MBL2 PRKAB1 PDGFC
Column: sfae224_supplemental_file.pdf-17-PLA2G7

Genes (40): IL18R1 IGFBP3 FCGR3B ITGB1BP2 F11R PTPRJ CD84 LIFR IL22RA1 IL36R FETUB BTC MMP1 PSMA1 ST6GAL1 PPM1B ENG OSM GRN PLXDC1 SELL XCL1 CCL19 AIFM1 COMP FGR IL4 NBN TOP2B TNFSF12 IL6 QPCT IKBKG MAP4K5 PRKRA DPP4 IL7R IL13 MAGED1 HAVCR1
Column: sfae224_supplemental_file.pdf-18-ST2

Genes (42): VASH1 FGF5 CCL11 BID TNFSF10 IL20RA BANK1 RCOR1 NCF2 FAP CXCL11 CES2 CCL17 GP6 PROC NUB1 IL10 AOC3 CSNK1D EPO ENAH THBS4 FOSB STX8 LIF CRH SLAMF7 MEGF9 CFHR5 PDP1 WAS PAPPA INPPL1 CHL1 ALDH3A1 VEGFC THBS2 STAMBP GAS6 CHI3L1 ITGAM TIGAR
Column: sfae224_supplemental_file.pdf-19-ADGRG1

Genes (38): ITGB1BP1 SLAMF1 BOC ST3GAL1 RASA1 EDIL3 F11 IL20 MMP9 PVALB VEGFD CCL28 MAX DEFA1 CXCL6 ITGB2 TIMD4 SIRT2 YES1 STK4 HBEGF STXBP3 C1QTNF1 SMAD1 CCL20 PSMD1 TNXB TIE1 CRTAC1 ICAM1 FKBP1B CALR TNFSF13B PLTP CCL24 ATP6AP2 THPO AXIN1
Column: sfae224_supplemental_file.pdf-20-SERPINA5

Genes (22): TGFA KLK6 FLT1 TIMP1 ICAM1 DNAJC6 THBS1 TIMP4 VEGFA NEIL3 FGF23 VEGFB ETFRF1 F3 CCL18 VCAM1 PGF CYP46A1 PIGF SESN3 VEGFC MMP2
Column: sfae224_supplemental_file.pdf-21-Gene_at_V4; sfae224_supplemental_file.pdf-42-LOC102724434_AC073130_1

Genes (31): TNFRSF10C CST3 RASA1 TIMP1 DCN SPP1 NOS3 GP1BA PXN THBS2 IL16 ENG CD274 LHB PAPPA NID1 NCF2 GDF15 PGLYRP1 COL1A1 GDNF PON3 NPPC IGFBP6 CAPG CD46 CCL19 VCAM1 MBL2 TNFRSF9 VEGFC
Column: sfae224_supplemental_file.pdf-22-Protein_at_V1

Genes (41): VASN ICAM1 MET NOTCH1 ENTPD6 ST3GAL1 LILRB1 COL18A1 CCL5 TNFRSF13B IL27 CD5 PGF LPL MMP10 OLR1 SERPINA12 CSF1 CCL25 ITGB1BP1 TNFSF14 TNFRSF1B TGFBR3 FGR CA4 LILRB5 PRCP IL10RB TSLP LTA4H IGFBP3 PCOLCE SPARCL1 SERPINA9 PDCD1 CCL2 OSM CD6 KITLG CCL14 TGFBI
Column: sfae224_supplemental_file.pdf-23-MEPE

Genes (41): MFAP5 DLK1 RETN EDIL3 MMP9 MARCO LTA IL18R1 PLAUR CXCL5 CPA1 LILRB2 MPO TNNI3 FKBP1B MAGED1 TNFRSF1A TNFRSF11A PPM1B CD93 HSPG2 CLEC1A TNFRSF10B CCL23 ADGRG1 PTX3 RCOR1 PRSS27 TNFSF10 ANG PLXNB2 BMP6 SELL IL12B CFHR5 ICAM3 MERTK NCAM1 CD4 CEACAM8 REN
Column: sfae224_supplemental_file.pdf-24-PARP1

Genes (44): TIGAR AOC3 SLAMF1 PSMD1 CR2 NBN GLO1 LRP1 PON2 CES1 CTSL CSNK1D CES2 CDCP1 CA12 MAEA PRTN3 NRP1 STXBP3 EPHB4 FGF21 PLTP IL10 CSTB IL2RA TREML2 SELPLG FOXO1 TNFSF12 ADA FCGR3B CD84 CNTN2 LTBR PDCD1LG2 IL17C TFPI EFEMP1 CXCL8 ANPEP IL24 SORT1 IL4R AMBP
Column: sfae224_supplemental_file.pdf-25-UM

Genes (42): ALDH3A1 SELE EGFL7 CASP3 SIRT5 RARRES1 OSMR METAP1 ATP6AP2 CPB1 ST6GAL1 IL20 FGF5 TIE1 PTN IL15RA CCL7 FAS F7 FOSB CALR RASSF2 IL17RA AMN CXCL1 FETUB FGF19 ALCAM SAA4 SLAMF7 SERPINA7 IL7 FABP9 TNFRSF14 TNFRSF10A BID MMP7 TIMD4 MMP12 EGFR CTSD PTPRS
Column: sfae224_supplemental_file.pdf-26-CRH

Genes (40): FABP2 IL17D CST5 TNFSF13B CCL28 CNDP1 DEFA1 XCL1 WAS FCN2 C1QTNF1 CCL16 CCL24 GRN CD244 TGM2 ANGPTL3 IGFBP1 TNC VASH1 PRSS8 CASP8 CXCL10 PTK7 TNXB PECAM1 CHI3L1 QPCT SPON2 PDGFC CCL17 PROC IL18 CD40LG TMPRSS15 ARTN ENTPD2 PTPRJ BTC HAVCR1
Column: sfae224_supplemental_file.pdf-27-Notch3

Genes (42): TOP2B IL2RB LAT2 DNER IL33 LCN2 CD40 ITGB1BP2 NPPB SERPINA5 TEK CCL20 IL18BP IDUA NRTN PRKRA CXCL16 CX3CL1 GDF2 TNFSF11 PLXDC1 TNF IL22RA1 STAMBP C2 CXCL11 PSMA1 STX8 MB HPGDS KIT IL17A SIRT2 AGR2 FCGR2A MMP3 HGF IL5 PLA2G7 PI3 IGFBP7 F11R
Column: sfae224_supplemental_file.pdf-28-IL18

Genes (37): CALCA INPPL1 COMP LYVE1 ADAMTS13 ICAM2 ACE2 TCN2 MVK TFF3 KLK6 CLSPN GAS6 REG1A ITGAM MEGF9 CXCL9 TF IL6 APOM PDP1 CD59 CRTAC1 CCL4 SELP IL4 AGRP VSIG2 TIMP4 IL10RA CA3 NUCB2 EPO HAO1 SMAD1 CCL18 STK4
Column: sfae224_supplemental_file.pdf-29-PAM

Genes (37): SULT1A1 FGF23 SRC CDH1 ITGB2 FAP CHIT1 TNFRSF11B FES CA14 LIFR BOC LEP CTRC CD8A FABP4 PRKAB1 CCL15 F11 AXIN1 HBEGF ERBIN MMP2 DSG4 BAMBI AXL ADM SPON1 NUB1 THBS4 GNLY GALNT10 RARRES2 S100A12 MMP1 YES1 IL7R
Column: sfae224_supplemental_file.pdf-30-CHL1

Genes (35): DPP4 CDH5 AIFM1 CTSZ THPO PLIN1 AZU1 GP6 CA1 PVALB PCSK9 VEGFD MAX BANK1 MAP4K5 LIF DPP6 CNTN1 PRSS2 CXCL6 PRELP IL36R IL13 IKBKG CA5A VEGFA SIRPA CCL11 ENAH IL6R CD163 SCGB3A2 IL20RA DECR1 RRM2B
Column: sfae224_supplemental_file.pdf-31-IGFBP2

Genes (34): FABP2 TNFRSF1B CA14 BAMBI FABP4 FGF23 TFF3 CCL23 CCL15 HSPG2 TNFRSF1A TNFRSF9 MB NPPC KLK6 CD4 LTBR TNFRSF13B CLEC1A TNFRSF11A ADM PI3 CD274 PTK7 DLK1 SPP1 AGRP CD93 CST3 EPHB4 IGFBP6 PGLYRP1 PGF MEPE
Column: sfae224_supplemental_file.pdf-32-Protein_at_V4

Genes (39): COMP PDCD1 PRSS2 PECAM1 RARRES2 REN PRSS27 IL18BP IL2RA MMP7 GDF15 AMN CX3CL1 AXL COL1A1 SELP REG1A CPA1 THBS4 IL12B LIF KITLG IGFBP7 TNFRSF10A GDNF FCN2 CAPG CD5 ALCAM MERTK CPB1 FABP9 DSG4 TNFRSF10B MMP3 TNFRSF10C COL18A1 CCL14 CSTB
Column: sfae224_supplemental_file.pdf-33-Gal4

Genes (40): ANG CD59 PLTP CALCA CCL16 PLIN1 TGFBR3 CALR TNFRSF14 SERPINA9 TIE1 GLO1 LHB DCN CSF1 C2 IL33 MBL2 F11R TREML2 PLAUR IL18 IL4R TF CHL1 RETN SPON2 TIMP4 MMP10 SERPINA7 CCL7 IL17C OSMR LRP1 IL10RB VASN CASP3 CTSL PON2 ARTN
Column: sfae224_supplemental_file.pdf-34-CA12

Genes (40): GRN IGFBP2 STAMBP APOM CA4 PCOLCE IKBKG FGR SIRPA SULT1A1 LTBP2 CCL4 IL13 SPON1 AGR2 NPPB CNTN1 SRC DECR1 YES1 PTX3 TGM2 MFAP5 BANK1 CCL19 PRELP TIMP1 CTSZ CRTAC1 CTSD VSIG2 WAS CST5 SIRT5 MAP4K5 FETUB TCN2 AMBP CA5A CCL2
Column: sfae224_supplemental_file.pdf-35-MAEA

Genes (39): FGF5 TFPI STK4 AXIN1 RCOR1 RASSF2 TNFSF13B METAP1 MAX PTN MMP12 IL16 RARRES1 ANGPTL3 XCL1 IL18 ALDH3A1 ITGAM PROC LTA4H DNER IDUA PON3 PAPPA CNDP1 SMAD1 EGFL7 TNC VCAM1 ITGB2 F11 VEGFA CLSPN IL7 IL6R F7 STX8 SAA4 SCGB3A2
Column: sfae224_supplemental_file.pdf-36-NT3

Genes (42): HGF PRKAB1 NUCB2 CXCL10 LTA PRKRA BOC TOP2B TNNI3 PTPRS ICAM3 GP6 SERPINA5 IGFBP1 VEGFC SELE C1QTNF1 ITGB1BP2 CCL11 EGFR IL27 INPPL1 CXCL16 ITGB1BP1 BMP6 CA3 LPL CD8A FCGR2A PVALB GDF2 FAP MEGF9 AZU1 CR2 LYVE1 LILRB5 BID CXCL9 GAS6 MMP9 MVK
Column: sfae224_supplemental_file.pdf-37-CNTN2

Genes (42): TSLP IL36R SERPINA12 AIFM1 CD40LG ICAM1 ENTPD6 ENG SIRT2 PARP1 ATP6AP2 AOC3 PLXNB2 TGFBI EDIL3 FAS HAVCR1 CCL25 PDCD1LG2 TMPRSS15 CTRC PTPRJ LAT2 PPM1B CRH THBS2 LEP RASA1 PLXDC1 IL20RA CHIT1 CES1 FOXO1 IL2RB CXCL8 CDH5 PRCP DPP4 LIFR NUB1 CEACAM8 ERBIN
Column: sfae224_supplemental_file.pdf-38-SLAMF1

Genes (38): OLR1 THPO ACE2 NRTN SLAMF7 ENTPD2 ANPEP CCL28 TNFSF14 CCL18 LILRB2 QPCT CD46 MMP2 PSMA1 CD163 IL10 IL17RA IL4 ADAMTS13 CSNK1D TNFSF11 IL18R1 DPP6 NRP1 OSM CCL17 SELL CXCL1 CXCL11 CFHR5 TNFSF12 IL17D GALNT10 PRSS8 NCF2 ST3GAL1 EPO
Column: sfae224_supplemental_file.pdf-39-TNF

Genes (41): TNXB SELPLG FGF21 IL22RA1 NID1 CASP8 PDGFC S100A12 VASH1 TIMD4 ADA CDCP1 NBN EFEMP1 ADGRG1 PAM IL20 CCL5 RRM2B HPGDS ICAM2 LILRB1 CD40 HBEGF IL17A CDH1 IL6 CHI3L1 IL15RA LCN2 VEGFD CCL20 ST6GAL1 TEK PXN BTC CA1 FES GP1BA CXCL6 MMP1
Column: sfae224_supplemental_file.pdf-40-MET

Genes (37): IL5 IGFBP3 TIGAR TNFSF10 SORT1 KIT CXCL5 NOS3 MPO SPARCL1 IL24 IL10RA MAGED1 CCL24 CD84 PSMD1 CD244 NOTCH1 GNLY PLA2G7 PDP1 CES2 DEFA1 FGF19 PCSK9 NCAM1 FCGR3B PRTN3 FOSB IL7R TNFRSF11B STXBP3 FKBP1B ENAH HAO1 CD6 MARCO
Column: sfae224_supplemental_file.pdf-41-HO1

Paper: PMC11317839
